Paper: PMC11883158
Source: Rummagene, which extracts columns of genes from supplementary tables. Genes are given as human symbols even where the study used another organism, and not in the table's order.

Column: oyae269_suppl_supplementary_tables_s1-2.xlsx-Supp_Tables_S1-Gene
Genes (49): ACVR1B, APC, ARID1A, ASXL1, ATM, ATR, ATRX, B2M, BCOR, BCORL1, BRCA1, BRCA2, CASP8, CCND1, CD79A, CDC73, CDH1, CDK12, CIC, CREBBP, CTCF, CTNNB1, CUL3, EP300, FBXW7, FGFR2, FOXP1, JAK1, KEAP1, KIT, MAP3K1, MEN1, MLH1, MSH2, MSH3, MSH6, NBN, NOTCH3, PTCH1, PTEN, QKI, RB1, RNF43, SMARCA4, SPEN, TET2, TGFBR2, TNFAIP3, TP53

Column: oyae269_suppl_supplementary_tables_s1-2.xlsx-Supp_Tables_S2-Gene
Genes (48): ACVR1B, AKT3, APC, ARID1A, ASXL1, ATM, ATR, B2M, BCOR, BCORL1, BRAF, BRCA1, BRCA2, CASP8, CD22, CDK12, CDKN1B, CIC, CREBBP, CTCF, EP300, EPHB1, ERBB3, FANCG, FAS, FLCN, GATA3, MAP3K1, MSH3, MSH6, NBN, NOTCH1, NRAS, PIK3CA, PTCH1, PTEN, RAD50, RBM10, RNF43, SGK1, SMO, SNCAIP, SOX9, SPEN, TBX3, TGFBR2, TP53, VHL
